Paper: PMC5634875
Gene lists read by software from the paper's tables and supplementary files (Rummagene). Names were converted to human gene symbols, whatever the organism studied; row order is not kept.

Column: 12014_2017_Article_9169.nxml--Protein
Caption: between sera from women with early stage ovarian cancer versus benign ovarian disease. The 2**5**  Comparison of Proseek® values obtained from women with early stage ovarian cancer versus benign diseaseAUC (95% CI)HE4CA.125hK11PRSS8IL.6MKCXCL13CXCL10EZRCSTBFR.alphaVEGF.AKLK6FURCSF.1AMLYNICOSLGCDH3CXCL9ILT.3GDF.15IFN.gammaEGFRMCP.1
Genes (14): LYN, CSTB, CXCL10, KLK11, CXCL13, EGFR, PRSS8, KLK6, EZR, FURIN, WFDC2, CXCL9, CDH3, ICOSLG
